Paper: PMC7158923
Gene lists read by software from the paper's tables and supplementary files (Rummagene). Names were converted to human gene symbols, whatever the organism studied; row order is not kept.

Column: kaup-16-05-1639301.nxml--Target
Caption: was determined by qPCR using primers designed to amplify target genes as indicated in **Table 2**  Primers used for qPCRTBPVPS4AVPS4BCHMP2ACHMP2BCHMP4B
Genes (5): CHMP2A CHMP2B CHMP4B VPS4A VPS4B

Column: kaup-16-05-1639301.nxml--Target_Gene
Caption: was determined by qPCR using primers designed to amplify target genes as indicated in **Table 2**  Primers used for qPCRTBPVPS4AVPS4BCHMP2ACHMP2BCHMP4B
Genes (6): CHMP2A CHMP2B CHMP4B TBP VPS4A VPS4B
